Paper: PMC7458587
Gene lists read by software from the paper's tables and supplementary files (Rummagene). Names were converted to human gene symbols, whatever the organism studied; row order is not kept.

Column: v1.xml-Table_1-Gene
Genes (8): ATM CDH1 CHEK2 NF1 PALB2 PTEN STK11 TP53
